Paper: PMC5751729
Gene lists read by software from the paper's tables and supplementary files (Rummagene). Names were converted to human gene symbols, whatever the organism studied; row order is not kept.

Column: main.nxml--Gene
Caption: IFI44L, the mean of which was termed the IGS (full details are shown in **Table E2**)  RT-PCRForwardMxAISG15OAS1IFI6IFI44L
Genes (5): IFI44L, IFI6, ISG15, MX1, OAS1
